Paper: PMC11201394
Source: Rummagene, which extracts columns of genes from supplementary tables. Genes are given as human symbols even where the study used another organism, and not in the table's order.

Column: biomimetics-09-00361.nxml-Table_A5-Type
Genes (7): F10, F11, F12, F3, F5, F7, F8

Column: biomimetics-09-00361.nxml-Table_A6-Function; biomimetics-09-00361.nxml-Table_A7-Function; biomimetics-09-00361.nxml-Table_10-Unnamed_0; biomimetics-09-00361.nxml-Table_11-Unnamed_0
Genes (10): ATP5PF, F10, F11, F12, F2, F3, F5, F7, F8, F9
